Source: Rummagene, which extracts columns of genes from supplementary tables. Genes are given as human symbols even where the study used another organism, and not in the table's order.

Genes (643): AAK1, ABCC4, ACKR3, ACP5, ACSF2, ACSS1, ADA2, ADAM15, ADAM19, ADAM9, ADAP2, ADD1, ADGRD1, ADGRE2, ADGRG5, ADK, AFTPH, AGMAT, AGPAT3, AGTRAP, AHR, AIM2, AK8, AKAP19, AMZ1, ANK3, ANKRD33B, ANKZF1, ANXA1, ANXA4, AP5B1, APLP2, APOBEC3A, AREG, ARHGAP25, ARHGAP5, ARID5B, ARL4C, ARL4D, ARPC5L, ARPIN, ASB13, B3GNT5, BACE2, BACH1, BANK1, BBS2, BCAR3, BCAS4, BCL11A, BCL2A1, BCL7A, BDH1, BEND4, BHLHE40, BICD1, BID, BIN1, BLK, BLNK, BMPR2, BRIP1, BST1, BTLA, BTNL9, C5orf63, C9orf72, CA8, CARD19, CASS4, CATIP, CCDC167, CCDC28B, CCDC32, CCDC88A, CCL3, CCL4, CCR1, CCSAP, CD101, CD14, CD163, CD180, CD19, CD200, CD22, CD24, CD27, CD300C, CD300E, CD302, CD37, CD3D, CD4, CD40, CD52, CD59, CD6, CD63, CD70, CD74, CD79A, CD79B, CD80, CD81, CD82, CD83, CDC16, CDCA7, CDCA7L, CDK14, CEP295, CEP68, CEP85L, CHAD, CHCHD10, CHD7, CHEK1, CIITA, CKS2, CLEC7A, CMPK2, CNR2, CNTLN, CNTNAP2, COCH, CPD, CPEB3, CPNE2, CPNE5, CPQ, CPVL, CRIP2, CRTAM, CSF3R, CSGALNACT2, CSNK1G3, CST3, CTBP2, CTSO, CUL3, CWC25, CXCL10, CXCL16, CXCL2, CXCL8, CXXC5, CYB561A3, CYBRD1, DAXX, DCTN6, DCTPP1, DDAH2, DENND10, DENND5A, DGKD, DNAAF2, DNAH8, DOHH, DOP1B, DPP4, DUS2, DUSP6, DYNC2I2, DYNLT2B, DYRK4, E2F3, E2F5, EAF2, EBF1, EBI3, EED, EGR3, EHD3, EHD4, EHMT2, EIF2AK3, EIF2B4, EPHA4, EPRS1, EPS15L1, ERN1, ETS2, ETV3, ETV7, EZH2, EZR, FAM167A, FAM3C, FBXO10, FBXW8, FCAR, FCER1G, FCER2, FCGRT, FCMR, FCRL1, FCRL2, FCRL3, FCRL5, FCRLA, FDFT1, FHL1, FIRRM, FLNB, FNDC3B, FOSL1, FOSL2, FRMD4B, FTH1, FUT7, FUT8, FYB1, G0S2, GAB2, GABARAPL1, GADD45B, GALNT6, GAS7, GCN1, GCSAM, GEMIN7, GGA2, GLIPR1, GLIPR2, GLMP, GLUL, GNA15, GNAQ, GNG7, GNL1, GNLY, GNS, GOLM1, GOLT1B, GRAMD1C, GRAP, GRK5, GRN, GUCD1, GZMM, H2BC12, H2BC5, H4C9, H6PD, HCAR3, HEATR1, HERC4, HEXB, HHEX, HIP1R, HLA-DOA, HLA-DOB, HOPX, HOXB2, HRK, HS3ST3B1, HSH2D, HSPA13, HTRA2, HVCN1, ICAM1, ICOS, ID2, ID3, IER3, IFI44L, IFI6, IFITM1, IFT172, IFT57, IGF2BP3, IGFBP4, IGFBP7, IKZF3, IL10RA, IL13RA1, IL17RA, IL1B, IL1RN, IL24, IL2RB, IL4R, IL6ST, ILK, INKA1, INPP5B, IQCB1, IRAG2, ITGA3, ITGAL, ITPR1, ITPR3, ITSN1, KAT2A, KBTBD11, KCNIP2, KCNMA1, KDM4B, KIAA0930, KLF4, KNTC1, LAMC1, LARS2, LBH, LDAH, LDLRAD4, LEPROT, LGALS1, LGALS2, LGALS3, LGALS3BP, LILRB4, LIMS2, LIN7C, LIPA, LRP1, LRRC8C, LSM2, LTB, LY6G5C, LYPLAL1, MAF, MAFB, MAN2B1, MAP1LC3A, MAP2, MBD4, MCL1, MCM2, MCM5, MED17, MEF2C, MEN1, METRNL, MEX3C, MGAT3, MICAL2, MICU1, MID1IP1, MKNK2, MPEG1, MPP7, MPZL3, MRPL39, MS4A1, MSC, MTHFD1, MTHFD1L, MTSS1, MXD1, MYD88, MYL9, MYO1C, MYOM2, NAB2, NAGA, NAMPT, NCR3, NDC80, NEDD9, NEK6, NEK8, NFE2L1, NFE2L2, NFIA, NFKBIA, NFKBIZ, NFX1, NLK, NLRP2, NOC3L, NOP56, NPC2, NR4A1, NT5C, NTHL1, NTNG1, NUDT4, NUP88, OAS3, OASL, ODC1, OGFRL1, OLR1, OSBPL10, OSM, OTUD1, OTULINL, OXCT1, P2RX5, PAFAH1B3, PALM2AKAP2, PAM, PAOX, PARM1, PARP1, PAX5, PCYT2, PDLIM1, PDRG1, PDZD11, PECAM1, PELI2, PFKP, PHGDH, PHLDA1, PHLDA2, PHTF2, PIKFYVE, PIM1, PIP4P2, PKHD1L1, PKIG, PLA2G7, PLAUR, PLBD2, PLCB2, PLCE1, PLCG2, PLEKHA1, PLK3, PLPP5, PLPPR2, PLXNB2, PNOC, PODXL2, POLD4, POLK, POLR3A, POU2AF1, PPIF, PPM1F, PPP1R14A, PPP1R16B, PPP1R37, PPT1, PRDM1, PRKD3, PRNP, PSAP, PTGER2, PTGER4, PTGS2, PTPRE, PTPRJ, PUS1, PWP1, QKI, QPRT, QRSL1, RAB11FIP1, RAB3GAP2, RABEP2, RAD17, RALGPS2, RAP2B, RAPGEF1, RASGEF1B, RASGRP2, RASGRP3, RASSF4, RBBP5, RBM47, RBMS1, RFFL, RGS2, RHOBTB2, RHOU, RILP, RMI2, RNF113A, RNF125, RNF130, RNGTT, RORA, RPS6KA3, RRAS2, RUBCNL, RUNX1, RUNX2, S100A11, S100A4, S100A6, S1PR3, SAMSN1, SAT1, SATB1, SCGB3A1, SCIMP, SCRN1, SDR16C5, SEL1L3, SELPLG, SEMA4A, SEMA4B, SERPINA1, SERPING1, SGK1, SGK3, SGPP2, SGTB, SH2B2, SHCBP1, SHISA8, SIRPA, SKIL, SLAMF6, SLC11A1, SLC16A10, SLC25A4, SLC25A42, SLC2A3, SLC35F6, SLC37A1, SLC43A2, SLC43A3, SLC7A6, SLC9A7, SLC9B2, SLCO3A1, SLFN5, SMAGP, SMARCC1, SMC4, SMC6, SNAPC1, SNX22, SNX25, SOCS3, SOD2, SORL1, SORT1, SOWAHC, SP140, SPACA9, SPAG1, SPATA13, SPATA2L, SPATA6, SPATS2, SPATS2L, SPECC1, SPIB, SPN, SPTY2D1, SREBF2, SRGN, ST6GAL1, STAG3, STAP1, STING1, STRBP, STX11, SUPT3H, SWAP70, SYNGR1, SYTL1, TBC1D10C, TBC1D17, TBCK, TBXA2R, TCEAL4, TCF3, TCF4, TCL1A, TEC, TERF2, TEX9, TGFBI, TGFBR3, TGM2, THAP3, TIFA, TIMP1, TLE1, TLR10, TLR2, TLR4, TMED7, TMED8, TMEM156, TMEM170B, TMEM273, TMEM71, TNF, TNFAIP3, TNFRSF12A, TNFRSF13B, TNFRSF13C, TNFRSF4, TNFSF8, TOB2, TOX, TPMT, TRAF5, TREM1, TRIB1, TRIP6, TRNT1, TRPS1, TSPAN33, TSTD1, TTC9, TTYH2, TUBA4A, UBE2J1, UBR7, UHRF2, UPP1, USP24, USP28, USP46, USP6NL, UTS2B, UVRAG, VAMP3, VARS1, VAV2, VCAN, VCPKMT, VPREB3, VWA5A, WDR83, WEE1, WNT16, XTBD1, ZBTB21, ZBTB38, ZC3H12D, ZCCHC7, ZDHHC21, ZFHX3, ZFP36, ZFP36L1, ZNF185, ZNF251, ZNF296, ZNF516, ZNF557, ZNF860, ZNF92, ZNG1B
Column: 41598_2020_69007_MOESM1_ESM.csv--Additional_data_table_S1_Differentially_expressed_genes_identified_between_protein_and_MVA
Caption: most frequent responses, followed by gp41, gp120, and V1V2 responses (Figs. 1, 2, Table **S1**)  Supplementary Data Table S1

Paper: PMC7398916
